Gene lists read by software from the paper's tables and supplementary files (Rummagene). Names were converted to human gene symbols, whatever the organism studied; row order is not kept.

Genes (8): ITGAL CSF2RB TOP2A NCF4 BTK PTPRC PLCG2 CSF2RA
Column: BMRI2023-7839568.nxml--Gene
Caption: interaction types (inhibitors and agonists), both of which had initial drug indications (Figure 4(a), **Table 3**  The specified information of drugs and their target genesBTKCSF2RACSF2RBITGALNCF4PLCG2PTPRCTOP2A

Paper: PMC10125737
